Paper: PMC6969553
Source: Rummagene, which extracts columns of genes from supplementary tables. Genes are given as human symbols even where the study used another organism, and not in the table's order.

Column: peerj-08-8234-s004.xls-Table_S4-Supplementary_Table_4_Genes_reaching_genome-wide_significance_threshold_of_P-value_2x10-6_in_RA_study_Novel_loci_are_highlighted_in_bold
Caption: al., 2016 and 33 novel loci which should be examined in future replication studies (**Table S4**)  Genes reaching genome-wide significance threshold of P-value < 2 × 10−6 RA study. Novel loci are highlighted in boldNovel loci are highlighted in bold  Click here for additional data file
Genes (329): DHX16, PDXP, HNRNPA1, LSM2, TYK2, NFE2, MYOC, TAP2, MYO19, ZNF385A, UBD, ZBTB10, LY6G6F, JAML, PSORS1C1, SNIP1, CD3D, MUCL3, GARIN1B, CFB, TBC1D3B, BTN3A1, KCTD20, PMEL, HSPA1L, INPP1, OR12D2, GPX5, HLA-C, GATA3, ZNF768, H2AC13, CCL21, ATP5MG, CDK2, TTC34, ZNF689, HLA-DQB1, CCHCR1, ZKSCAN4, PPP1R11, BTN3A3, ATP13A2, MSH5, GPX6, EPPIN, OR2B3, RAB5B, IL2RA, ZKSCAN8, FKBPL, MMEL1, AGPAT1, SYNGAP1, ZSCAN12, EHMT2, ZFP57, OR2J3, PKNOX1, SRCAP, PSMG2, C4A, MFAP2, RNF5, SLC44A4, BTN3A2, TRIM26, ZNF764, BTN2A2, RPS18, EGFL8, NOL12, MAGI3, MPZL3, CYP21A2, CD3G, TRIM40, RTN4R, C4B, PRRC2C, GNL2, H3C10, HLA-DRB1, SH3BP1, RING1, RSPH3, TAP1, DNALI1, PTPN2, ZNF785, HLA-DPA1, ZBTB12, PSMB9, BBS12, COL11A2, RBM17, ZSCAN26, SCAND3, PRRC2A, KCNE2, C15orf61, ZNHIT3, PPP1R18, C2, LTA, GARIN1A, ANKRD55, HLA-DQB2, ABHD16A, NOTCH4, CCDC136, PFKFB3, HLA-DOB, C6orf15, RNF39, NKAPL, RSPO1, FLOT1, MAS1L, TCF19, MRM1, SFTA2, OR12D3, MRPS18B, GTF2H4, PRR3, LY6G5C, SPATA31F1, HLA-G, CROCC, PAPOLG, TRIM15, FCRL6, LHX1, ATP6V1G2, PBX2, JADE2, HSPA1B, MICB, RGL2, CDSN, AIF1, OR2H2, PFDN6, MACIR, MUC21, H2AC14, UQCC2, PHF1, RAPH1, DDR1, MX2, OR11A1, H2BC14, PADI1, DDAH2, ZBTB9, NCR3, OR2H1, ABT1, VARS1, SLU7, DAXX, ZFYVE26, GGNBP2, PSMB8, ZNF747, HLA-F, SSR2, VWA7, UBE4A, TNXB, ACTR2, ZBTB22, PHTF1, TRIOBP, CD3E, C6orf136, NELFE, LY6G6C, MLN, LTB, PPT2, BRD2, SUOX, TRIM31, LST1, PSORS1C2, LEMD2, POLR1H, FREM2, LY6G6D, SPINT3, BAK1, C6orf47, PTPN22, OR14J1, PRR14, VARS2, RNASET2, OR10C1, ZNF322, TAPBP, CLIC1, HLA-A, IQCH, HLA-DQA2, ZSCAN23, VPS52, SPATS1, ZNF165, ABCF1, CBS, REV1, MPZL2, EVA1C, DXO, PPP1R10, IER3, TRIM10, SAPCD1, MDC1, WFDC8, LGALS1, IKZF4, CUTA, PRXL2B, GPANK1, CABCOCO1, HLA-DMA, CRP, EPPIN-WFDC6, DNMT1, TRIM39, HLA-E, B3GALT4, NEU1, ZBED8, CEP43, AGER, GPR84, BAG6, IP6K3, SKIC2, FAM3B, SLC39A7, OR5V1, ZSCAN9, TNFRSF14, URB1, TSBP1, WFDC6, MOG, OPN1SW, ZNF688, HSD17B8, DHRS11, FBRS, PYM1, SLC34A2, GABBR1, CDC5L, ZNF311, GPSM3, GNL1, RPP21, TUBB, DUSP22, HLA-DRA, WDR46, COPZ1, TNF, HLA-B, WHR1, EIF5B, HLA-DMB, PRRT1, AATF, TNFAIP3, RXRB, LRIG2, ITGA5, HLA-DOA, CALU, C4B_2, LY6G5B, ZSCAN31, MCCD1, PIGW, OR2J2, ATP6V1F, DDX39B, HLA-DPB1, PRKCQ, HLA-DRB5, STK38, ATF6B, ATAT1, HLA-DQA1, ITPR3, OR2W1, ZSCAN16, MUC22, HFE, H2BC13, NFKBIL1, NRM, FLNC, DUSP23, GGA1, MPIG6B, HSPA1A, CSNK2B, RSBN1, H4C11, KIFC1, IRF4, MICA, AIRIM, CCL19, ABI2, PADI3, ZKSCAN3, APOM, POU5F1, PGBD1, TRIM39-RPP21, WFDC2, CBX5

Column: peerj-08-8234-s006.xls-Table_S6-Supplementary_Table_6_Significant_genes_located_in_human_leukocyte_antigen_HLA_region_shared_by_RA_and_JIA
Caption: 75 significant genes or regions in the HLA were shared by JIA and RA (**Table S6**)  Significant genes located in human leukocyte antigen (HLA) region shared by RA and JIA  Click here for additional data file
Genes (54): HLA-DRB5, MSH5, SLC39A7, AGPAT1, PSORS1C2, LY6G6C, EGFL8, RING1, HSD17B8, MCCD1, MPIG6B, POU5F1, TSBP1, NOTCH4, RNF39, CCHCR1, ABHD16A, CLIC1, TAP1, PSMB9, HLA-DQB2, HLA-DMB, COL11A2, GPSM3, PPP1R11, TAP2, HLA-DQB1, DDX39B, ATF6B, HLA-DQA2, PSMB8, PBX2, SAPCD1, RNF5, RXRB, CDSN, HLA-DMA, DDAH2, LY6G6F, POLR1H, LY6G6D, HLA-DRA, HLA-DRB1, TCF19, TRIM31, PPT2, LY6G5B, HLA-DOB, PSORS1C1, AGER, MICB, CSNK2B, GPANK1, FKBPL

Column: peerj-08-8234-s005.xls-Table_S5-Supplementary_Table_5_Genes_reaching_genome-wide_significance_threshold_of_P-value_2x10-6_based_on_GWAS_summary_statistics_in_JIA_study
Caption: with JIA, which was likely due to the limited power of our previous GWAS (**Table S5**)  Genes reaching genome-wide significance threshold of P-value < 2 × 10−6 based on GWAS summary statistics in JIA study  Click here for additional data file
Genes (55): TAP2, HLA-DRB1, PSORS1C2, CCHCR1, HSD17B8, TAP1, TSBP1, HLA-DQB1, FKBPL, PBX2, NOTCH4, LY6G6F, HLA-DOB, GPANK1, RNF39, RNF5, HLA-DQB2, CSNK2B, POLR1H, HLA-DMA, HLA-DRA, CLIC1, ATF6B, SAPCD1, RXRB, HLA-DMB, AGPAT1, HLA-DQA2, MCCD1, GPSM3, AGER, MPIG6B, HLA-DRB5, COL11A2, PPT2, MICB, RING1, EGFL8, LY6G6C, DDAH2, ABHD16A, CDSN, DDX39B, POU5F1, MSH5, PSORS1C1, LY6G5B, PSMB9, TRIM31, SLC39A7, BTNL2, PPP1R11, TCF19, PSMB8, LY6G6D
